Paper: PMC5172610
Gene lists read by software from the paper's tables and supplementary files (Rummagene). Names were converted to human gene symbols, whatever the organism studied; row order is not kept.

Column: pone.0168389.s002.docx-0-Gene_Name
Caption: the manufacturer’s protocol. The primer sets used for each gene can be found in **S1 Table**  List of primers used in quantitative RT-PCR.(DOCX)  Click here for additional data file
Genes (5): TWIST1 SNAI2 ZEB1 SNAI1 GAPDH

Column: pone.0168389.s003.docx-0-Gene_Name
Caption: [33] in the promoters of the EMT transcription factor genes SNAIL, ZEB and TWIST1 (**S2 Table**)  Locations of HSEs in EMT genes.(DOCX)  Click here for additional data file
Genes (6): CDH2 SNAI1 VIM TWIST1 ZEB1 FN1
